Source: Rummagene, which extracts columns of genes from supplementary tables. Genes are given as human symbols even where the study used another organism, and not in the table's order.

Genes (8): ADO, AQP4, COL20A1, FN1, HSPA2, MCM10, OGN, TNNT2
Column: mmc2.docx-0-Gene_Name

Paper: PMC10568565
